Paper: PMC6028125 (part 1 of 2)
Source: Rummagene, which extracts columns of genes from supplementary tables. Genes are given as human symbols even where the study used another organism, and not in the table's order.

Column: supp_gr.226324.117_Supplemental_Table_S7.docx-0-Transcription_Factor
Caption: Supplemental Material
Genes (14): CREB1 JUND CCNT2 ZBTB33 BRCA1 TCF12 FOS MAZ POLR2A BCLAF1 FOSL2 PHF8 KDM5B TBL1XR1

Column: supp_gr.226324.117_Supplemental_Table_S1.docx-0-Complex_I
Caption: Supplemental Material
Genes (57): NDUFV1 NDUFA10 NDUFS7 MT-ND2 NDUFA6 MT-ND1 NDUFS8 NDUFAF2 NDUFB4 TIMMDC1 NDUFS6 MT-ND5 NDUFA2 NDUFB2 NDUFA5 NDUFB3 NDUFAF7 NDUFB10 MT-ND4L NDUFB8 NDUFA7 NDUFA13 NDUFB11 TMEM126B NDUFS3 NDUFC2 NDUFA1 NDUFA3 ACAD9 FOXRED1 NUBPL NDUFS1 NDUFS4 NDUFS2 MT-ND4 NDUFAB1 NDUFA8 NDUFAF1 NDUFA11 NDUFB6 NDUFB5 NDUFB7 NDUFAF3 NDUFC1 NDUFAF6 NDUFAF4 MT-ND6 NDUFA9 NDUFB1 NDUFA12 NDUFAF5 NDUFB9 NDUFV2 ECSIT NDUFS5 NDUFV3 MT-ND3

Column: supp_gr.226324.117_Supplemental_Table_S1.docx-0-Complex_I_1
Caption: Supplemental Material
Genes (50): NDUFAB1 NDUFB11 NDUFS5 NDUFA3 NDUFS7 NDUFS8 NDUFAF4 NDUFS1 NDUFV3 ECSIT ACAD9 NDUFB7 NDUFB9 NDUFA2 NDUFV2 NDUFAF3 NDUFB3 NDUFV1 NDUFA8 NDUFB6 NDUFA9 NDUFA7 NDUFA10 NDUFC2 NDUFB2 TMEM126B NDUFAF7 NDUFAF5 NDUFB10 NDUFC1 NDUFA13 FOXRED1 NDUFAF6 TIMMDC1 NDUFB4 NDUFA6 NDUFB5 NDUFS3 NDUFS4 NDUFS6 NDUFA5 NDUFAF2 NDUFA11 NDUFA1 NDUFS2 NDUFAF1 NUBPL NDUFB1 NDUFA12 NDUFB8

Column: supp_gr.226324.117_Supplemental_Table_S1.docx-0-Complex_II; supp_gr.226324.117_Supplemental_Table_S1.docx-0-Complex_II_1
Caption: Supplemental Material
Genes (8): SDHC SDHB SDHAF2 SDHAF3 SDHD SDHA SDHAF4 SDHAF1

Column: supp_gr.226324.117_Supplemental_Table_S1.docx-0-Complex_III
Caption: Supplemental Material
Genes (14): CYC1 UQCRQ UQCRB UQCR11 UQCC3 BCS1L UQCC1 UQCRC1 UQCRH MT-CYB UQCRC2 UQCR10 UQCRFS1 UQCC2

Column: supp_gr.226324.117_Supplemental_Table_S1.docx-0-Complex_III_1
Caption: Supplemental Material
Genes (13): UQCC1 UQCRQ UQCC2 UQCRB UQCC3 BCS1L UQCRH UQCRC2 UQCRFS1 UQCRC1 UQCR11 CYC1 UQCR10

Column: supp_gr.226324.117_Supplemental_Table_S1.docx-0-Complex_IV
Caption: Supplemental Material
Genes (38): SURF1 COX6A2 COX5B SCO2 COX7A1 COX6B2 COX8A COX6C COA6 COXFA4 COX4I1 COA7 COX5A MT-CO3 COX4I2 COX17 COX11 COX6B1 COX8C COX7A2 COA3 COX18 COX19 COX14 COX15 MT-CO2 COX7C SCO1 COX7A2L COX6A1 COX7B2 COX7B COA1 COA5 COX20 COX10 COA4 MT-CO1

Column: supp_gr.226324.117_Supplemental_Table_S1.docx-0-Complex_IV_1
Caption: Supplemental Material
Genes (34): COA7 COX15 SURF1 COX7B2 COA3 COX19 COX6C COA1 COX10 COA5 COX8A COX7A2L COXFA4 COX7A1 COX6B1 COX4I2 COX6A1 COX11 COX7C COA4 COX5A COX7A2 COX20 COX17 COX8C COX6B2 COA6 COX6A2 COX14 SCO1 COX7B COX18 COX5B COX4I1

Column: supp_gr.226324.117_Supplemental_Table_S1.docx-0-Complex_V
Caption: Supplemental Material
Genes (20): ATP5F1A ATP5PB ATPAF2 ATP5MC2 ATP5PF ATP5MF ATP5ME ATP5PD MT-ATP6 ATP5MC1 ATP5PO ATP5MC3 ATP5MG ATP5F1D ATPAF1 ATP5F1C ATP5MGL ATP5F1E ATP5F1B MT-ATP8

Column: supp_gr.226324.117_Supplemental_Table_S1.docx-0-Complex_V_1
Caption: Supplemental Material
Genes (20): ATP5F1C ATP5ME ATPAF1 ATP5MK ATP5MC1 ATP5MG ATP5IF1 ATP5MC2 ATP5F1A ATP5PO ATP5F1D ATP5MJ ATP5PB ATP5MC3 ATP5PF ATP5PD ATP5F1B ATPAF2 ATP5F1E ATP5MGL

Column: supp_gr.226324.117_Supplemental_Table_S2.docx-0-HGNC_symbol
Caption: Supplemental Material
Genes (26): ATP5MF KYAT3 MRM2 ATP5MC1 ATP5PB ATP5PO ATP5F1B MTERF2 ATP5IF1 ATP5MK ATP5MC2 CAVIN1 ATP5F1A ATP5PF ATP5PD MTERF1 MRM3 ATP5MG MTERF3 ATP5MC3 MRPL57 ATP5F1E ATP5ME ATP5MGL ATP5F1C ATP5F1D

Column: supp_gr.226324.117_Supplemental_Table_S2.docx-0-GTEx_symbol
Caption: Supplemental Material
Genes (23): ATP5MC2 ATP5F1A KYAT3 ATP5MGL GATD3 ATP5PB ATP5IF1 MTERF2 MTERF1 ATP5F1C ATP5MC3 MRM2 MTERF3 ATP5PD MRPL57 ATP5MC1 ATP5MG ATP5PO ATP5MK ATP5F1D ATP5ME ATP5F1E ATP5MF

Column: supp_gr.226324.117_Supplemental_Table_S5.xlsx-DGF_TFs_for_fig-Supplemental_Table_S5_Coordinates_of_DNase_I_footprinting_sites_upstream_to_all_human_OXPHOS_genes
Caption: Supplemental Material
Genes (81): ATP5F1E CYC1 NDUFS8 SDHB NDUFV2 COX8A NDUFB3 NDUFC1 NDUFA9 NDUFB9 COX6B1 NDUFS4 ATP5PB NDUFS3 COX6C NDUFC2 NDUFS7 SDHD NDUFA1 NDUFB5 ATP5PO ATP5F1D ATP5MF COX7B NDUFB8 NDUFB10 NDUFB1 NDUFA12 COX4I1 ATP5F1C ATP5PD NDUFB4 COX8C NDUFA10 NDUFS2 COX7A2 UQCRH COX7C NDUFA13 ATP5F1A ATP5IF1 NDUFS1 COX5A NDUFAB1 NDUFV3 NDUFB6 ATP5MGL SDHA ATP5F1B COX6B2 COX6A1 NDUFA3 NDUFA11 ATP5MG UQCRQ NDUFA7 NDUFB7 SDHC COX4I2 UQCRC1 UQCRB NDUFA2 ATP5MC3 NDUFA5 UQCR10 ATP5PF NDUFA6 ATP5MC2 NDUFS5 ATP5ME NDUFA8 UQCR11 NDUFB11 NDUFS6 COX7B2 COX5B COX6A2 COXFA4 NDUFB2 UQCRFS1 ATP5MC1

Column: supp_gr.226324.117_Supplemental_Table_S6.xlsx-Sheet1-Supplemental_Table_S6_Coordinates_of_DNase_I_footprinting_sites_upstream_to_all_human_OXPHOS_genes
Caption: Supplemental Material
Genes (41): POLR2A HDAC1 PHF8 CHD2 NR2C2 EGR1 RBBP5 BCLAF1 CTCF KDM5B MAZ MYC BRF2 TEAD4 CHD1 SAP30 ELF1 CCNT2 GATA2 NFATC1 TBP REST SIN3A JUND ATP5F1A RUNX3 TAF1 TCF7L2 E2F6 HMGN3 POU2F2 TAF7 USF2 GABPA ATF3 PML MAX USF1 YY1 MXI1 GTF2B

Column: supp_gr.226324.117_Supplemental_Table_S6.xlsx-Sheet1-Unnamed_1
Caption: Supplemental Material
Genes (79): MYC MYBL2 SIN3A ATF2 IRF3 PPARGC1A NFYA MAFK ATP5F1B FOS WRNIP1 CCNT2 E2F6 TAF1 EP300 UBTF GATA3 GABPA STAT5A MXI1 KDM5B RFX5 NRF1 BRCA1 TAF7 SPI1 GATA1 TRIM28 SP1 CHD2 PHF8 ESRRA SUPT20H ATF1 MAX GTF2B POU2F2 SREBF1 ZNF143 SRF MAZ NFYB PAX5 POLR2A REST FOXM1 GTF2F1 FOSL2 TCF3 RUNX3 USF1 CBX3 JUND PML CREB1 RBBP5 FOXP2 TAL1 TEAD4 FOXA1 IRF1 BHLHE40 PBX3 CHD1 CTCF YY1 RCOR1 SP2 ZBTB33 NR2F2 EBF1 NFIC SIX5 TCF12 RELA STAT1 TBP ELF1 ARID3A

Column: supp_gr.226324.117_Supplemental_Table_S6.xlsx-Sheet1-Unnamed_2
Caption: Supplemental Material
Genes (47): TAF1 SIN3A ZBTB33 SRF CTCF GABPA RUNX3 TBP PML IRF1 EP300 HDAC1 CHD2 POLR2A RELA RBBP5 MYC YY1 NRF1 FOXP2 ELK4 PAX5 STAT3 EGR1 MAFF MAX ATF2 ETS1 ELK1 WRNIP1 SPI1 ELF1 SP2 JUND ATP5F1C REST POU2F2 BRCA1 PHF8 E2F4 SMARCB1 RCOR1 KDM5B MXI1 TBL1XR1 CREB1 MAZ

Column: supp_gr.226324.117_Supplemental_Table_S6.xlsx-Sheet1-Unnamed_3
Caption: Supplemental Material
Genes (59): BHLHE40 E2F1 TBL1XR1 EP300 TCF7L2 ZNF263 USF1 MXI1 TAL1 BCLAF1 BRCA1 MAX FOXP2 REST GATA2 E2F4 CCNT2 SAP30 ATP5F1D E2F6 RUNX3 ATF3 SRF TAF1 TBP MYC YY1 NRF1 IRF1 ARID3A CHD2 GABPA PAX5 GATA1 EGR1 USF2 GTF2F1 ESR1 ELK1 ETS1 MAZ RELA RBBP5 JUND ZNF143 CREB1 POLR2A EBF1 ELF1 TEAD4 SIX5 HMGN3 SIN3A RCOR1 PML ATF1 SP1 PHF8 CBX3

Column: supp_gr.226324.117_Supplemental_Table_S6.xlsx-Sheet1-Unnamed_4
Caption: Supplemental Material
Genes (68): MYBL2 POU2F2 RUNX3 CREB1 BCL3 HNF4A TCF3 SP1 FOXP2 RFX5 E2F6 BHLHE40 WRNIP1 PML STAT3 ARID3A TCF12 SMC3 RCOR1 SIN3A ZBTB7A ELK1 RBBP5 TAF1 HNF4G ATP5F1E CHD1 IRF1 SP4 ELF1 HDAC1 KDM5B HDAC2 PAX5 CHD2 SREBF1 SPI1 CTCF TFAP2A GABPA HMGN3 ZNF143 PHF8 IRF3 STAT1 NFYB MXI1 MEF2A YY1 RXRA RELA MYC EZH2 PPARGC1A TFAP2C MAZ EGR1 TBP FOS EP300 MAX EBF1 SP2 PBX3 E2F1 NFYA CCNT2 POLR2A

Column: supp_gr.226324.117_Supplemental_Table_S6.xlsx-Sheet1-Unnamed_5
Caption: Supplemental Material
Genes (21): PHF8 TBP ETS1 REST RBBP5 RELA MAX MAZ CTCF HDAC1 ZBTB7A SIN3A EGR1 FOS SAP30 TAF1 CHD1 ATP5PB TCF7L2 POLR2A UBTF

Column: supp_gr.226324.117_Supplemental_Table_S6.xlsx-Sheet1-Unnamed_6
Caption: Supplemental Material
Genes (80): E2F6 MAZ SMARCC1 SMARCB1 FOXP2 WRNIP1 YY1 NRF1 USF2 RELA RUNX3 RFX5 SP1 POLR2A HNF4G POLR3A GTF3C2 USF1 STAT3 ZBTB33 HDAC2 JUN NFYA TAF1 TCF12 GTF2F1 EGR1 CHD1 TBP NFIC HDAC1 JUND REST ZKSCAN1 MXI1 E2F4 TCF7L2 FOSL2 ZNF143 ELK1 E2F1 ATF1 SPI1 KDM5B BRCA1 TAF7 IRF3 CBX3 MYBL2 MAX HMGN3 MYC UBTF FOS RAD21 CREB1 CTCF GABPA PML ETS1 SIX5 EP300 GATA3 BHLHE40 SMC3 MAFK GATA2 IRF1 SP2 GATA1 CHD2 PHF8 ATF3 POU2F2 SAP30 HSF1 NFYB RCOR1 SIN3A ELF1

Column: supp_gr.226324.117_Supplemental_Table_S6.xlsx-Sheet1-Unnamed_7
Caption: Supplemental Material
Genes (9): CTCF CHD1 TAF1 HDAC2 POLR2A TBP ATP5MC2 ZNF143 YY1

Column: supp_gr.226324.117_Supplemental_Table_S6.xlsx-Sheet1-Unnamed_8
Caption: Supplemental Material
Genes (74): ZNF143 JUND HNF4A PHF8 TRIM28 BATF YY1 ATP5MC3 RXRA IRF1 TAF7 JUN KDM5B HNF4G CHD2 FOSL2 MYBL2 ELF1 FOXP2 BHLHE40 MYC CCNT2 ETS1 MEF2A HMGN3 E2F1 TCF3 FOXA1 ZBTB33 CBX3 PPARGC1A PAX5 STAT1 GABPA REST MAZ RBBP5 E2F6 NR2F2 ELK1 TBP EGR1 E2F4 TCF12 MXI1 MEF2C RFX5 CREB1 TCF7L2 RUNX3 EP300 ZKSCAN1 SPI1 POU2F2 ATF3 POLR2A WRNIP1 NRF1 GTF2F1 RCOR1 ATF2 SIX5 CTCF BCLAF1 TAF1 MAX SRF TBL1XR1 NR2C2 HDAC2 ESRRA SP1 PML NR3C1

Column: supp_gr.226324.117_Supplemental_Table_S6.xlsx-Sheet1-Unnamed_9
Caption: Supplemental Material
Genes (75): SAP30 TCF12 BHLHE40 HDAC1 MYC NFYB JUND HMGN3 TCF7L2 NR3C1 EGR1 EP300 STAT3 FOXP2 SP4 RFX5 SP1 ELK4 ELK1 WRNIP1 IRF1 ATF1 TEAD4 MXI1 CHD2 UBTF MYBL2 FOS RBBP5 ZNF263 MAZ ELF1 MEF2C ZBTB7A BCLAF1 E2F1 PAX5 POLR2A SP2 E2F4 SIN3A CHD1 ZNF143 ARID3A RXRA SPI1 PHF8 EBF1 BACH1 POU2F2 CCNT2 MAX GABPA RELA STAT1 CTCF FOSL2 PML IRF3 REST TBP TAF1 NFYA CREB1 RUNX3 USF2 IRF4 BRCA1 FOXA1 PBX3 SIX5 YY1 USF1 NR2C2 ATP5PD

Column: supp_gr.226324.117_Supplemental_Table_S6.xlsx-Sheet1-Unnamed_10
Caption: Supplemental Material
Genes (73): ATF1 E2F1 ELF1 WRNIP1 MAZ TAF1 JUND ZNF143 USF2 SRF BCLAF1 GABPA ATP5ME HDAC1 TFAP2C ELK1 NR3C1 KDM5A ATF3 TAL1 EP300 PAX5 RELA CCNT2 FOSL2 MAX ATF2 GTF2F1 JUN CREB1 EGR1 RFX5 ZBTB7A ZNF263 ZEB1 KDM5B NRF1 JUNB POU2F2 PML SIN3A RUNX3 TBL1XR1 NR2C2 PHF8 IRF1 CHD2 MXI1 RCOR1 E2F4 RAD21 CTCF TBP BHLHE40 RBBP5 E2F6 TFAP2A YY1 CTCFL ZKSCAN1 TCF7L2 BRCA1 SMC3 IRF4 SP1 FOXP2 USF1 SIX5 MYC ZBTB33 POLR2A REST FOS

Column: supp_gr.226324.117_Supplemental_Table_S6.xlsx-Sheet1-Unnamed_11
Caption: Supplemental Material
Genes (35): MYC HMGN3 CHD1 PAX5 UBTF NR2C2 BRCA1 SMARCB1 MEF2A RCOR1 GATA2 TCF7L2 SIRT6 ATP5PO BHLHE40 YY1 TAF1 CCNT2 ZBTB7A ETS1 FOXM1 GABPA TAL1 GATA1 CHD2 PHF8 TBP EGR1 WRNIP1 MAZ ELF1 POLR2A MAX HDAC2 TEAD4

Column: supp_gr.226324.117_Supplemental_Table_S6.xlsx-Sheet1-Unnamed_12
Caption: Supplemental Material
Genes (80): TCF7L2 KDM5A ATF3 MXI1 USF2 CHD1 KDM5B CBX3 HMGN3 SIN3A PML CHD2 HDAC1 SP1 HNF4A CCNT2 POU2F2 TRIM28 MAFK STAT5A MAZ PHF8 ELF1 ETS1 RCOR1 TAL1 HNF4G RBBP5 TEAD4 TAF1 GTF2B YY1 RFX5 TAF7 HDAC6 RELA CREB1 STAT1 MTA3 MEF2A RAD21 E2F4 IRF1 BHLHE40 TBP SRF RUNX3 GTF2F1 SETDB1 SIX5 SP4 GABPA ZNF263 ZNF143 ELK1 STAT2 JUNB MAX ATP5MF EP300 TBL1XR1 TCF12 TCF3 NFIC JUND REST FOXP2 CTCF BCLAF1 E2F1 ZBTB7A POLR2A USF1 SP2 JUN MYC PAX5 FOSL2 EGR1 E2F6

Column: supp_gr.226324.117_Supplemental_Table_S6.xlsx-Sheet1-Unnamed_13
Caption: Supplemental Material
Genes (45): YY1 WRNIP1 GABPA EGR1 ELK4 TCF7L2 MAX E2F6 KDM5B NRF1 TAF1 ELF1 EP300 NFIC CHD1 SIX5 REST TCF12 SP4 CHD2 TEAD4 ETS1 PML CREB1 GTF2B GTF3C2 PAX5 TBP JUN E2F4 FOS CTCF E2F1 POLR2A SPI1 MYC RELA PHF8 TBL1XR1 FOXM1 MXI1 ELK1 ATP5MG MYBL2 RUNX3

Column: supp_gr.226324.117_Supplemental_Table_S6.xlsx-Sheet1-Unnamed_15
Caption: Supplemental Material
Genes (62): CHD2 REST SIX5 E2F4 MXI1 JUND MYC SAP30 TAF1 TBL1XR1 THAP1 ETS1 SMARCB1 TEAD4 SIN3A GTF2F1 ZNF143 STAT5A SMARCC1 RELA GTF2B JUN ELF1 BACH1 POLR2A TRIM28 ATF1 RCOR1 TBP ATF2 ESR1 KDM5B BHLHE40 TFAP2A ATF3 MAX CCNT2 EGR1 PHF8 PML SP1 CREB1 NR2F2 YY1 TAL1 TFAP2C E2F6 TAF7 HMGN3 USF1 NRF1 ZNF263 HDAC2 FOXP2 RBBP5 IRF4 ESRRA RFX5 POU2F2 RUNX3 IRF1 TCF12

Column: supp_gr.226324.117_Supplemental_Table_S6.xlsx-Sheet1-Unnamed_16
Caption: Supplemental Material
Genes (60): GTF2F1 MYC E2F4 PBX3 MAZ REST ATP5IF1 GABPA RUNX3 ETS1 RBBP5 BHLHE40 MAX UBTF CHD1 RCOR1 EGR1 KDM5B EP300 RFX5 SMARCB1 RELA FOXP2 HDAC1 CREB1 NFYB POU2F2 ARID3A SP1 POLR2A NFYA CTCF JUND TCF3 E2F6 TBP MXI1 IRF1 TCF7L2 SAP30 PAX5 CHD2 TAL1 SIN3A CCNT2 ZNF263 IRF3 FOS SMARCC1 SP2 PML TAF7 TAF1 ATF1 YY1 CBX3 GTF3C2 PHF8 HMGN3 ELF1

Column: supp_gr.226324.117_Supplemental_Table_S6.xlsx-Sheet1-Unnamed_17
Caption: Supplemental Material
Genes (52): MYC TCF7L2 KDM5B ATF3 ELK4 CTCFL JUND TBP CHD2 REST EP300 RBBP5 SMARCB1 CTCF SP4 CREB1 ZNF143 GABPA YY1 HDAC1 ELK1 ZBTB7A RELA NR2F2 SIX5 TAF7 USF1 IRF1 MAZ STAT5A POLR2A POU2F2 E2F1 FOXP2 TAF1 E2F6 ETS1 MAX ELF1 HDAC2 EGR1 CCNT2 ZNF263 SIN3A TBL1XR1 SAP30 PHF8 NR2C2 COX4I1 E2F4 MXI1 PML

Column: supp_gr.226324.117_Supplemental_Table_S6.xlsx-Sheet1-Unnamed_19
Caption: Supplemental Material
Genes (61): USF1 TBL1XR1 E2F4 POLR2A NR3C1 FOSL1 ZNF143 RFX5 JUND EGR1 SREBF1 ARID3A SRF TAF7 EP300 ZNF263 REST JUN RELA SP1 CREB1 GATA1 CHD2 RXRA ATF3 YY1 MAZ IRF1 TCF7L2 MYC UBTF COX5A TCF12 FOXP2 TBP BACH1 FOXA1 USF2 NFYB GTF3C2 E2F1 TAF1 RCOR1 E2F6 PAX5 BHLHE40 MAX ZBTB33 ELF1 PBX3 PML ZKSCAN1 PHF8 RBBP5 MXI1 BRCA1 ETS1 TCF3 CCNT2 THAP1 ELK1

Column: supp_gr.226324.117_Supplemental_Table_S6.xlsx-Sheet1-Unnamed_20
Caption: Supplemental Material
Genes (56): MXI1 ELK1 ETS1 EGR1 NFIC TBP CHD1 FOXM1 RUNX3 SP1 STAT3 ARID3A TAF1 MAX UBTF E2F6 RELA GTF2F1 REST TFAP2A TFAP2C YY1 JUND ELF1 PML CHD2 ATF1 KDM5B GABPA MAZ CBX3 ELK4 MYBL2 FOXP2 NFYB E2F1 TAF7 GTF2B HMGN3 PHF8 HDAC2 COX5B SAP30 POLR2A CCNT2 MYC E2F4 ZNF263 SPI1 SP2 NR3C1 SIN3A IRF1 ZBTB7A NRF1 STAT1

Column: supp_gr.226324.117_Supplemental_Table_S6.xlsx-Sheet1-Unnamed_21
Caption: Supplemental Material
Genes (52): NR2C2 TFAP2A COX6A1 ZNF143 ZNF263 CHD2 MXI1 POLR2A SRF MAX JUND STAT3 GTF2F1 NFYA HDAC8 SPI1 STAT1 TFAP2C RBBP5 CTCF ELF1 E2F1 HDAC1 TBP RCOR1 MAZ WRNIP1 E2F6 ELK4 NRF1 EP300 SAP30 SP1 THAP1 NFYB IRF1 E2F4 GABPA MYC YY1 SIN3A PML RFX5 ELK1 TAF1 PHF8 RELA ATF2 RUNX3 SMC3 EGR1 REST

Column: supp_gr.226324.117_Supplemental_Table_S6.xlsx-Sheet1-Unnamed_23
Caption: Supplemental Material
Genes (47): GTF2B SPI1 CREB1 E2F6 ATF1 SP2 PHF8 ELK4 RUNX3 MAX IRF1 RFX5 PBX3 E2F4 BCLAF1 ATF3 GABPA TAF1 CHD2 NFYA SP1 PML NRF1 FOS IRF4 PAX5 MAZ POU2F2 COX6B1 ZBTB33 RBBP5 JUND TBP ELK1 ETS1 NFYB IRF3 E2F1 MXI1 RELA MYC REST THAP1 YY1 ELF1 SIN3A POLR2A

Column: supp_gr.226324.117_Supplemental_Table_S6.xlsx-Sheet1-Unnamed_24
Caption: Supplemental Material
Genes (5): ZNF143 EGR1 STAT3 COX6B2 EZH2

Column: supp_gr.226324.117_Supplemental_Table_S6.xlsx-Sheet1-Unnamed_25
Caption: Supplemental Material
Genes (5): ZBTB33 COX6C PPARGC1A POLR2A E2F1

Column: supp_gr.226324.117_Supplemental_Table_S6.xlsx-Sheet1-Unnamed_26
Caption: Supplemental Material
Genes (75): HDAC2 KDM5B SP2 USF2 NFIC CBX3 IRF1 SIN3A TCF12 TAF1 EGR1 EP300 MTA3 CHD2 PML BCLAF1 RFX5 SP1 USF1 MAFK ELF1 NR2C2 ELK4 REST TAF7 TBL1XR1 MAX RELA NR2F2 ZBTB33 GTF2F1 EZH2 COX7A2 UBTF E2F6 PHF8 NFATC1 TCF7L2 CREB1 BHLHE40 ATF3 ELK1 MAZ MXI1 FOXP2 ATF1 ZNF143 STAT2 GATA2 TFAP2C ATF2 ARID3A E2F4 TBP SAP30 TRIM28 JUND WRNIP1 ZNF263 GABPA PAX5 MYBL2 STAT3 MYC RCOR1 STAT5A TEAD4 POLR2A YY1 ETS1 SETDB1 RBBP5 RXRA SIX5 GTF2B

Column: supp_gr.226324.117_Supplemental_Table_S6.xlsx-Sheet1-Unnamed_27
Caption: Supplemental Material
Genes (42): TAF7 IRF1 ELF1 SIX5 E2F4 RAD21 ZBTB33 MAFF REST COX7B RFX5 MXI1 POLR2A ARID3A CTCF CHD2 TAL1 SMC3 CBX3 SP1 ATF2 ZNF143 CHD1 MYC PHF8 PML GTF2F1 TBP TBL1XR1 ETS1 YY1 RELA JUN KDM5B RCOR1 GTF2B TEAD4 ATF1 BRCA1 JUND TAF1 EBF1

Column: supp_gr.226324.117_Supplemental_Table_S6.xlsx-Sheet1-Unnamed_29
Caption: Supplemental Material
Genes (65): ATF2 STAT3 ESR1 GATA2 MAZ NFIC ELK4 ELF1 SP1 MAX MXI1 GABPA JUND IRF1 ZBTB33 CREB1 RELA SPI1 ATF3 ATF1 SIX5 GATA3 TRIM28 GTF2F1 POLR2A NRF1 YY1 MAFF KDM5B JUN TEAD4 CHD2 IRF4 GATA1 POU2F2 SETDB1 E2F4 RUNX3 E2F1 FOXM1 STAT2 TAF7 CTCF SIN3A TBP ZNF143 TAF1 CBX3 EP300 TBL1XR1 USF1 RBBP5 BCLAF1 MYC ETS1 FOS REST PHF8 PML TCF12 STAT1 BHLHE40 ELK1 COX7C TCF7L2

Column: supp_gr.226324.117_Supplemental_Table_S6.xlsx-Sheet1-Unnamed_30
Caption: Supplemental Material
Genes (76): E2F1 TRIM28 YY1 FOXM1 POLR2A ELK1 CCNT2 ATF3 E2F6 RUNX3 ETS1 STAT3 RFX5 PML FOS SPI1 MAZ ELF1 ATF1 TAF7 EP300 GATA1 SIX5 MXI1 TFAP2A BRCA1 ELK4 FOXA1 SETDB1 COX8A GABPA BCLAF1 PBX3 SP1 PHF8 NFYB FOXP2 NRF1 STAT1 KDM5B TBP SRF SP2 TFAP2C SAP30 JUND CHD2 JUN ZNF143 MAX TAF1 EGR1 RBBP5 IRF1 MYBL2 TBL1XR1 POU2F2 CTCF TEAD4 RELA SIN3A CHD1 IRF3 SMARCA4 MYC GTF2F1 SP4 GTF2B REST TCF7L2 NFYA CREB1 E2F4 NFIC NFATC1 PAX5

Column: supp_gr.226324.117_Supplemental_Table_S6.xlsx-Sheet1-Unnamed_31
Caption: Supplemental Material
Genes (5): CTCF COX8C CTCFL RAD21 SETDB1

Column: supp_gr.226324.117_Supplemental_Table_S6.xlsx-Sheet1-Unnamed_32
Caption: Supplemental Material
Genes (38): ZBTB33 TBL1XR1 PHF8 E2F6 ETS1 NRF1 CYC1 IRF1 BACH1 FOXP2 RELA POU2F2 TCF7L2 CTCF TAF1 SREBF1 ZNF143 MAZ E2F4 PBX3 SP1 YY1 TBP CHD2 CREB1 USF1 ZBTB7A MAX E2F1 SAP30 RFX5 MYC POLR2A BRCA1 MXI1 HDAC1 SIN3A TAF7

Column: supp_gr.226324.117_Supplemental_Table_S6.xlsx-Sheet1-Unnamed_33
Caption: Supplemental Material
Genes (54): UBTF NDUFA1 GABPA POLR2A PHF8 SMARCB1 HMGN3 TRIM28 ETS1 SIX5 REST IRF1 CCNT2 BHLHE40 ELK1 HDAC1 TCF12 CHD2 TAF1 SIN3A CREB1 EGR1 WRNIP1 E2F1 E2F4 NFYB RUNX3 EBF1 MAX TEAD4 ESRRA TCF7L2 POU2F2 FOXP2 SAP30 GTF2F1 ELK4 MYC JUND MAZ ZBTB33 ELF1 RELA ZNF143 TBP TCF3 KDM5B E2F6 CBX3 PML GTF2B RBBP5 MXI1 YY1

Column: supp_gr.226324.117_Supplemental_Table_S6.xlsx-Sheet1-Unnamed_34
Caption: Supplemental Material
Genes (71): E2F1 MAZ BHLHE40 MYBL2 TCF12 ZBTB7A TCF7L2 SP4 RELA KDM5A IRF1 NR2C2 EGR1 RCOR1 SIN3A TBL1XR1 ZEB1 KDM5B SIX5 REST ARID3A POU2F2 RXRA EBF1 CCNT2 CHD1 MAFK RUNX3 BCLAF1 SP1 RBBP5 EP300 TAF7 NDUFA10 ZNF263 TFAP2C E2F4 FOXP2 ESRRA CHD2 SRF HNF4A PHF8 TFAP2A NR3C1 RFX5 HDAC2 GTF2F1 TBP JUND IRF4 CREB1 MEF2A USF1 PAX5 MAX MXI1 ELF1 ATF1 TAF1 NFIC BACH1 YY1 ETS1 GABPA PML POLR2A BRCA1 ZNF143 ATF3 MYC

Column: supp_gr.226324.117_Supplemental_Table_S6.xlsx-Sheet1-Unnamed_35
Caption: Supplemental Material
Genes (65): PAX5 E2F6 POLR2A ETS1 TCF3 CCNT2 CBX3 ELF1 HDAC2 RUNX3 MYBL2 REST SRF EP300 SIN3A HDAC1 SAP30 GABPA MAZ MYC NFYB TCF12 IRF3 PBX3 MXI1 YY1 ATF2 TFAP2C ELK1 SP4 WRNIP1 IRF1 JUND GATA1 FOXA2 TFAP2A RCOR1 TAF7 FOXA1 TBP NRF1 USF1 MEF2C EGR1 FOXP2 KDM5B FOS TAF1 ZKSCAN1 POU2F2 CHD2 BHLHE40 NFYA TBL1XR1 PHF8 E2F1 NDUFA11 RFX5 MAX ARID3A E2F4 RBBP5 RELA TCF7L2 SP1

Column: supp_gr.226324.117_Supplemental_Table_S6.xlsx-Sheet1-Unnamed_36
Caption: Supplemental Material
Genes (69): RFX5 RAD21 REST MEF2A TBP IRF1 RBBP5 PPARGC1A SRF CCNT2 ELF1 PAX5 ZBTB33 E2F1 BCL3 RELA SIN3A FOXM1 PML KDM5B MYBL2 BCLAF1 USF1 CTCF FOXP2 CREB1 RCOR1 JUND PBX3 NR3C1 MAX TCF7L2 SMC3 NRF1 CBX3 EGR1 MXI1 TCF12 ELK4 EBF1 MAZ ETS1 TAF7 WRNIP1 POLR2A TAF1 RUNX3 E2F6 BHLHE40 SIX5 NFIC GTF2F1 GABPA SP1 POU2F2 NDUFA12 PHF8 HDAC2 MYC EP300 CHD2 BACH1 HMGN3 YY1 ZKSCAN1 MEF2C FOSL2 STAT1 ZBTB7A

Column: supp_gr.226324.117_Supplemental_Table_S6.xlsx-Sheet1-Unnamed_37
Caption: Supplemental Material
Genes (66): CTCF EGR1 TEAD4 POU2F2 FOSL2 ATF1 MYC SP1 MAX CCNT2 ELF1 PHF8 REST SIN3A E2F1 GTF2B SIX5 SMC3 JUND ZNF143 ETS1 RBBP5 ELK1 RELA STAT1 GTF2F1 NR2C2 MAZ HMGN3 PML NDUFA13 TCF12 ZBTB7A MXI1 TAF1 CHD2 RCOR1 GABPA POLR2A MYBL2 ELK4 PPARGC1A BCL3 SRF SAP30 HDAC1 ZBTB33 YY1 PAX5 BHLHE40 RUNX3 TBP FOXP2 SPI1 KDM5B E2F4 NFIC CREB1 TCF7L2 JUN KDM5A E2F6 IRF1 RFX5 CHD1 EP300

Column: supp_gr.226324.117_Supplemental_Table_S6.xlsx-Sheet1-Unnamed_38
Caption: Supplemental Material
Genes (73): STAT3 RFX5 PHF8 NFYB ESR1 SIN3A E2F6 KDM5A RBBP5 EP300 GATA2 YY1 JUND E2F4 SPI1 GABPA ATF2 MBD4 MYC CCNT2 ELK4 KDM5B SAP30 TBP TBL1XR1 ETS1 BCL3 HDAC1 STAT1 PAX5 MYBL2 TEAD4 ZNF143 TCF12 ELF1 USF1 GATA1 ARID3A USF2 SP2 CHD2 FOXM1 SMARCA4 MAZ NDUFA2 CREB1 SETDB1 TAF1 IRF1 MXI1 ATF1 TAF7 PML POLR2A FOXP2 CBX3 FOS TAL1 RCOR1 GATA3 POU2F2 MAX ZNF263 NFYA FOSL1 NR2C2 SIX5 SP1 TCF7L2 BCLAF1 MTA3 E2F1 RUNX3

Column: supp_gr.226324.117_Supplemental_Table_S6.xlsx-Sheet1-Unnamed_39
Caption: Supplemental Material
Genes (50): CBX3 SIN3A SRF RELA MYC ELK1 MXI1 NR2C2 JUND FOSL2 PHF8 ZBTB33 RCOR1 E2F4 MYBL2 FOXP2 PAX5 TAF1 SIX5 IRF1 NDUFA3 CHD2 REST NRF1 RUNX3 POLR2A KDM5A ETS1 YY1 MAZ MAX TBP ZNF143 POU2F2 GABPA ATF3 ELF1 CHD1 E2F1 BHLHE40 PML HDAC2 TCF12 ESR1 RBBP5 SPI1 HMGN3 TCF7L2 CREB1 RXRA

Column: supp_gr.226324.117_Supplemental_Table_S6.xlsx-Sheet1-Unnamed_40
Caption: Supplemental Material
Genes (88): ELK4 ETS1 CTCF BHLHE40 RCOR1 NR2F2 MBD4 GATA2 UBTF STAT2 EP300 TCF3 YY1 GATA3 HMGN3 E2F4 SP4 MYC MXI1 REST RUNX3 MAFF SRF TAL1 COXFA4 FOXM1 GATA1 HDAC1 FOS TBP EGR1 ZNF143 IRF1 HDAC2 POU2F2 BCLAF1 ZBTB7A RAD21 ATF3 USF2 SMARCB1 GTF2F1 TCF7L2 ELF1 CCNT2 TEAD4 USF1 ZEB1 NRF1 TFAP2A PHF8 MEF2C TCF12 KDM5A CBX3 EBF1 STAT5A PAX5 TBL1XR1 MYBL2 TAF1 CHD1 SMARCC1 TRIM28 MAZ CHD2 E2F1 KDM5B POLR2A TAF7 RELA GTF2B ZBTB33 PML SP1 MEF2A RBBP5 CREB1 BCL11A GABPA NFIC FOXP2 E2F6 JUN MAX SMARCC2 JUND TFAP2C
